Source: Rummagene, which extracts columns of genes from supplementary tables. Genes are given as human symbols even where the study used another organism, and not in the table's order.

Genes (637): A1BG, ACP4, ACP7, ACTMAP, ACTN4, ADM5, AKT1S1, AKT2, ALDH16A1, AP2A1, AP2S1, APOC1, APOC2, APOC4, APOE, ARHGAP35, ARHGEF1, ASPDH, ATF5, ATP1A3, AURKC, AXL, B3GNT8, B9D2, BAX, BBC3, BCAM, BCAT2, BCKDHA, BCL2L12, BCL3, BICRA, BLOC1S3, BLVRB, BRSK1, BSPH1, C19orf18, C19orf33, C19orf47, C19orf73, C19orf81, C5AR1, C5AR2, CA11, CABP5, CACNG6, CACNG7, CACNG8, CADM4, CALM3, CAPN12, CARD8, CATSPERG, CBLC, CCDC106, CCDC61, CCDC8, CCDC9, CCDC97, CCNP, CD177, CD33, CD37, CD79A, CDC42EP5, CEACAM1, CEACAM16, CEACAM18, CEACAM19, CEACAM20, CEACAM21, CEACAM3, CEACAM4, CEACAM5, CEACAM6, CEACAM7, CEACAM8, CGB1, CGB2, CGB5, CGB7, CGB8, CHMP2A, CIC, CKM, CLASRP, CLC, CLDND2, CLEC11A, CLPTM1, CNFN, CNOT3, COQ8B, COX6B2, CPT1C, CRX, CTU1, CXCL17, CYP2A13, CYP2A6, CYP2A7, CYP2B6, CYP2F1, CYP2S1, CYTH2, DACT3, DBP, DEDD2, DHDH, DHX34, DKKL1, DLL3, DMAC2, DMPK, DMRTC2, DMWD, DNAAF3, DPRX, DUXA, DYRK1B, ECH1, EGLN2, EHD2, EID2, EID2B, EIF3K, ELSPBP1, EMC10, EML2, EMP3, EPN1, EPS8L1, ERCC1, ERCC2, ERF, ERICH4, ERVV-1, ERVV-2, ETFB, ETHE1, EXOC3L2, EXOSC5, FBL, FBXO17, FBXO27, FBXO46, FCAR, FCGBP, FCGRT, FGF21, FIZ1, FKRP, FLT3LG, FOSB, FOXA3, FPR1, FPR2, FPR3, FTL, FUT1, FUT2, FUZ, GALP, GARIN5A, GARIN5B, GEMIN7, GGN, GIPR, GMFG, GNG8, GP6, GPR32, GPR4, GRIK5, GRIN2D, GRWD1, GSK3A, GYS1, HAS1, HIF3A, HIPK4, HNRNPL, HNRNPUL1, HRC, HSD17B14, HSPBP1, IFNL1, IFNL2, IFNL3, IGFL1, IGFL2, IGFL3, IGFL4, IGLON5, IGSF23, IL11, IL4I1, INAFM1, IRF2BP1, IRF3, IRGC, IRGQ, ISOC2, ITPKC, IZUMO1, IZUMO2, JOSD2, KASH5, KCNA7, KCNC3, KCNJ14, KCNK6, KCNN4, KDELR1, KIR2DL1, KIR2DL3, KIR2DL4, KIR2DS4, KIR3DL1, KIR3DL2, KIR3DL3, KLC3, KLK1, KLK10, KLK11, KLK12, KLK13, KLK14, KLK15, KLK2, KLK3, KLK4, KLK5, KLK6, KLK7, KLK8, KLK9, KMT5C, KPTN, LAIR1, LAIR2, LENG1, LENG8, LENG9, LEUTX, LGALS13, LGALS14, LGALS16, LGALS4, LGALS7, LGALS7B, LHB, LIG1, LILRA1, LILRA2, LILRA3, LILRA4, LILRA5, LILRA6, LILRB1, LILRB2, LILRB3, LILRB4, LILRB5, LIM2, LIN7B, LIPE, LMTK3, LRFN1, LRRC4B, LTBP4, LYPD3, LYPD4, LYPD5, MAMSTR, MAP3K10, MAP4K1, MARK4, MBOAT7, MED25, MED29, MEGF8, MEIS3, MIA, MRPS12, MYADM, MYBPC2, MYH14, MYPOP, MZF1, NANOS2, NAPA, NAPSA, NAT14, NCCRP1, NCR1, NDUFA3, NECTIN2, NFKBIB, NKG7, NKPD1, NLRP11, NLRP12, NLRP13, NLRP2, NLRP4, NLRP5, NLRP7, NLRP8, NLRP9, NOP53, NOSIP, NOVA2, NPAS1, NR1H2, NTF4, NTN5, NUCB1, NUMBL, NUP62, ODAD1, OPA3, OSCAR, PAF1, PAFAH1B3, PAK4, PEG3, PGLYRP1, PHLDB3, PIH1D1, PLA2G4C, PLAUR, PLD3, PLEKHA4, PLEKHG2, PNKP, PNMA8A, PNMA8B, POLD1, POLR1G, POU2F2, PPFIA3, PPM1N, PPP1R12C, PPP1R13L, PPP1R15A, PPP1R37, PPP2R1A, PPP5C, PPP6R1, PRKCG, PRKD2, PRMT1, PRPF31, PRR12, PRR19, PRRG2, PRX, PSG1, PSG11, PSG2, PSG3, PSG4, PSG5, PSG6, PSG7, PSG8, PSG9, PSMC4, PSMD8, PTGIR, PTH2, PTOV1, PTPRH, PVR, QPCTL, RAB4B, RABAC1, RASGRP4, RASIP1, RCN3, RDH13, RELB, RFPL4A, RINL, RPL13A, RPL18, RPL28, RPS11, RPS16, RPS19, RPS5, RPS9, RRAS, RSPH6A, RTN2, RUVBL2, RYR1, SACK1E, SAE1, SAMD4B, SARS2, SBK2, SBK3, SCAF1, SELENOV, SELENOW, SERTAD1, SERTAD3, SHANK1, SHISA7, SHKBP1, SIGLEC10, SIGLEC11, SIGLEC12, SIGLEC14, SIGLEC16, SIGLEC5, SIGLEC6, SIGLEC7, SIGLEC8, SIGLEC9, SIGLECL1, SIRT2, SIX5, SLC17A7, SLC1A5, SLC27A5, SLC6A16, SLC8A2, SMG9, SNRNP70, SNRPA, SNRPD2, SPACA4, SPACA6, SPHK2, SPIB, SPINT2, SPRED3, SPTBN4, SRRM5, SSC5D, STRN4, SULT2A1, SULT2B1, SUPT5H, SYCN, SYMPK, SYNGR4, SYT3, SYT5, TARM1, TBC1D17, TEAD2, TEX101, TFPT, TGFB1, TIMM50, TMC4, TMEM143, TMEM145, TMEM150B, TMEM160, TMEM190, TMEM238, TMEM86B, TMEM91, TNNI3, TNNT1, TOMM40, TPRX1, TRAPPC6A, TRIM28, TRPM4, TSEN34, TSKS, TSLIG3C, TTC9B, TTYH1, TULP2, U2AF2, UBE2M, UBE2S, USP29, VASP, VN1R1, VN1R2, VN1R4, VRK3, VSIG10L, VSTM1, XRCC1, YIF1B, ZBTB45, ZC3H4, ZFP28, ZFP36, ZIK1, ZIM2, ZIM3, ZNF112, ZNF114, ZNF132, ZNF134, ZNF135, ZNF154, ZNF155, ZNF160, ZNF17, ZNF175, ZNF180, ZNF211, ZNF221, ZNF222, ZNF223, ZNF224, ZNF225, ZNF226, ZNF227, ZNF229, ZNF230, ZNF233, ZNF234, ZNF235, ZNF256, ZNF264, ZNF274, ZNF28, ZNF283, ZNF284, ZNF285, ZNF296, ZNF304, ZNF320, ZNF324, ZNF324B, ZNF329, ZNF331, ZNF347, ZNF350, ZNF404, ZNF415, ZNF416, ZNF417, ZNF418, ZNF419, ZNF428, ZNF432, ZNF444, ZNF446, ZNF45, ZNF460, ZNF468, ZNF470, ZNF471, ZNF473, ZNF480, ZNF497, ZNF524, ZNF525, ZNF526, ZNF528, ZNF530, ZNF534, ZNF541, ZNF543, ZNF544, ZNF546, ZNF547, ZNF548, ZNF549, ZNF550, ZNF551, ZNF552, ZNF574, ZNF575, ZNF576, ZNF577, ZNF578, ZNF579, ZNF580, ZNF581, ZNF582, ZNF583, ZNF584, ZNF586, ZNF587, ZNF587B, ZNF600, ZNF606, ZNF610, ZNF611, ZNF613, ZNF614, ZNF615, ZNF616, ZNF628, ZNF649, ZNF665, ZNF667, ZNF671, ZNF677, ZNF701, ZNF71, ZNF749, ZNF761, ZNF765, ZNF766, ZNF772, ZNF773, ZNF776, ZNF780A, ZNF780B, ZNF784, ZNF787, ZNF8, ZNF805, ZNF808, ZNF813, ZNF814, ZNF816, ZNF816-ZNF321P, ZNF83, ZNF835, ZNF836, ZNF837, ZNF841, ZNF845, ZNF865, ZNF880, ZSCAN1, ZSCAN18, ZSCAN22, ZSCAN4, ZSCAN5A, ZSCAN5B
Column: NIHMS905030-supplement-Supp_Table_2.xlsx-SCC_Del-19q13_31
Caption: data with GISTIC22 to define recurrently amplified and deleted regions (Extended Data Fig. 4; **Supplementary Table 2**)

Genes (748): AAAS, AACS, ABCB9, ABCD2, ABTB3, ACACB, ACAD10, ACADS, ACKR5, ACSS3, ACTR6, ACVR1B, ACVRL1, ADAMTS20, ADCY6, ADGRD1, AGAP2, ALDH1L2, ALDH2, ALG10, ALG10B, ALKBH2, ALX1, AMDHD1, AMHR2, AMIGO2, AMN1, ANAPC5, ANAPC7, ANKLE2, ANKRD13A, ANKRD33, ANKRD52, ANKS1B, ANO4, ANO6, ANP32D, APAF1, APOF, APPL2, AQP2, AQP5, AQP6, ARF3, ARHGAP9, ARHGEF25, ARID2, ARL1, ARL6IP4, ARPC3, ASB8, ASCL1, ASCL4, ASIC1, ATF1, ATF7, ATG101, ATP23, ATP2A2, ATP2B1, ATP5F1B, ATP5MC2, ATP6V0A2, ATXN2, ATXN7L3B, AVIL, AVPR1A, B3GNT4, B4GALNT1, BAZ2A, BBS10, BCDIN3D, BCL7A, BEST3, BHLHE41, BICD1, BICDL1, BIN2, BLOC1S1, BLTP3B, BMAL2, BRAP, BRI3BP, BTG1, C12orf42, C12orf43, C12orf56, C12orf71, C12orf75, C12orf76, C1QL4, CABP1, CACNB3, CALCOCO1, CAMKK2, CAND1, CAPRIN2, CAPS2, CBX5, CCDC184, CCDC38, CCDC59, CCDC60, CCDC62, CCDC63, CCDC91, CCDC92, CCER1, CCNT1, CCT2, CD63, CDK17, CDK2, CDK2AP1, CDK4, CELA1, CEP290, CEP83, CERS5, CFAP251, CFAP73, CHFR, CHPT1, CHST11, CIT, CKAP4, CLIP1, CMKLR1, CNOT2, CNPY2, CNTN1, COL2A1, COPZ1, COQ10A, COQ5, CORO1C, COX14, COX6A1, COXFA4L2, CPM, CPNE8, CPSF6, CRADD, CRY1, CS, CSAD, CSRNP2, CSRP2, CTDSP2, CUX2, CYP27B1, DAO, DAZAP2, DBX2, DCD, DCN, DCTN2, DDIT3, DDN, DDX11, DDX23, DDX51, DDX54, DDX55, DENND5B, DENR, DEPDC4, DGKA, DHH, DHX37, DIABLO, DIP2B, DNAH10, DNAJC14, DNAJC22, DNM1L, DPY19L2, DRAM1, DRC10, DRC2, DTX1, DTX3, DUSP6, DYNLL1, DYRK2, E2F7, EEA1, EEF1AKMT3, EID3, EIF2B1, EIF4B, ELK3, ENDOU, EP400, EPYC, ERBB3, ERGIC2, ERP29, ESPL1, ESYT1, ETFBKMT, FAABTP, FAIM2, FAM186A, FAM186B, FAM216A, FAM222A, FAR2, FBRSL1, FBXO21, FBXW8, FGD4, FGD6, FGFR1OP2, FICD, FIGNL2, FKBP11, FMNL3, FOXN4, FRS2, FZD10, GALNT4, GALNT6, GALNT9, GARIN6, GAS2L3, GATC, GCN1, GDF11, GIT2, GLI1, GLIPR1, GLIPR1L1, GLIPR1L2, GLS2, GLT1D1, GLT8D2, GLTP, GNPTAB, GNS, GOLGA3, GPD1, GPN3, GPR84, GRIP1, GTF2H3, GTSF1, GXYLT1, H1-7, H3-5, HAL, HCAR1, HCAR2, HCAR3, HCFC2, HDAC7, HECTD4, HELB, HIGD1C, HIP1R, HMGA2, HNF1A, HNRNPA1, HOXC10, HOXC11, HOXC12, HOXC13, HOXC4, HOXC5, HOXC6, HOXC8, HOXC9, HPD, HRK, HSD17B6, HSP90B1, HSPB8, HVCN1, IFNG, IFT81, IGF1, IGFBP6, IKBIP, IKZF4, IL22, IL23A, IL26, IL31, INHBC, INHBE, INTS13, IPO8, IRAK3, IRAK4, ISCU, ITGA5, ITGA7, ITGB7, ITPR2, KANSL2, KCNC2, KCNH3, KCNMB4, KCTD10, KDM2B, KERA, KICS2, KIF21A, KIF5A, KITLG, KLHL42, KMT5A, KNTC1, KRAS, KRR1, KRT1, KRT18, KRT2, KRT3, KRT4, KRT5, KRT6A, KRT6B, KRT6C, KRT7, KRT71, KRT72, KRT73, KRT74, KRT75, KRT76, KRT77, KRT78, KRT79, KRT8, KRT80, KRT81, KRT82, KRT83, KRT84, KRT85, KRT86, KSR2, LACRT, LALBA, LARP4, LEMD3, LETMD1, LGR5, LHX5, LIMA1, LIN7A, LLPH, LMBR1L, LMNTD1, LRIG3, LRP1, LRRC10, LRRC43, LRRIQ1, LRRK2, LTA4H, LUM, LYLDT1, LYZ, MANSC4, MAP1LC3B2, MAP3K12, MAPKAPK5, MBD6, MCRS1, MDM2, MED13L, MED21, METAP2, METTL1, METTL25, MGAT4C, MIP, MLEC, MLXIP, MMAB, MMP17, MMP19, MON2, MORN3, MPHOSPH9, MRPL42, MRPS35, MSI1, MSRB3, MTERF2, MTRFR, MUCL1, MVK, MYBPC1, MYF5, MYF6, MYG1, MYL2, MYL6, MYL6B, MYO1A, MYO1H, NAA25, NAB2, NABP2, NACA, NAP1L1, NAV3, NCKAP1L, NCKAP5L, NCOR2, NDUFA12, NEDD1, NELL2, NEMP1, NEUROD4, NFE2, NFYB, NOC4L, NOPCHAP1, NOS1, NPFF, NR1H4, NR2C1, NR4A1, NT5DC3, NTN4, NTS, NUAK1, NUDT4, NUDT4B, NUP107, NUP37, NXPH4, OAS1, OAS2, OAS3, OASL, OGFOD2, OR10A7, OR10AD1, OR10P1, OR6C1, OR6C2, OR6C3, OR6C4, OR6C6, OR6C65, OR6C68, OR6C70, OR6C74, OR6C75, OR6C76, OR8S1, OR9K2, ORAI1, ORMDL2, OS9, OSBPL8, OTOGL, OVCH1, P2RX2, P2RX4, P2RX7, PA2G4, PAH, PAN2, PARPBP, PAWR, PCBP2, PCED1B, PDE1B, PDZRN4, PEBP1, PFDN5, PFKM, PGAM5, PHETA1, PHLDA1, PIP4K2C, PITPNM2, PIWIL1, PKP2, PLA2G1B, PLBD2, PLEKHG7, PLXNC1, PMCH, PMEL, POC1B, POC1B-GALNT4, POLE, POLR3B, POP5, POU6F1, PPFIA2, PPFIBP1, PPHLN1, PPM1H, PPP1CC, PPP1R12A, PPP1R1A, PPTC7, PRDM4, PRICKLE1, PRIM1, PRKAB1, PRKAG1, PRPF40B, PRPH, PRR13, PSMD9, PTGES3, PTHLH, PTPN11, PTPRB, PTPRQ, PTPRR, PUS1, PUS7L, PWP1, PXMP2, PXN, PYM1, R3HDM2, RAB21, RAB35, RAB3IP, RAB5B, RACGAP1, RAD9B, RAN, RAP1B, RAPGEF3, RARG, RASAL1, RASSF3, RASSF8, RASSF9, RBM19, RBMS2, RDH16, RDH5, REDIC1, REP15, RESF1, RFC5, RFLNA, RFX4, RHEBL1, RHOF, RIC8B, RILPL1, RILPL2, RIMBP2, RITA1, RLIG1, RND1, RNF10, RNF34, RNF41, RNFT2, RPAP3, RPH3A, RPL41, RPL6, RPLP0, RPS26, RSRC2, RXYLT1, SARNP, SART3, SAXO6, SBNO1, SCAF11, SCARB1, SCN8A, SCYL2, SDR9C7, SDS, SDSL, SELPLG, SENP1, SETD1B, SFSWAP, SH2B3, SHMT2, SINHCAF, SIRT4, SLC11A2, SLC15A4, SLC16A7, SLC17A8, SLC25A3, SLC2A13, SLC35E3, SLC38A1, SLC38A2, SLC38A4, SLC39A5, SLC41A2, SLC48A1, SLC4A8, SLC5A8, SLC61A1, SLC6A15, SLC8B1, SMAGP, SMARCC2, SMARCD1, SMCO2, SMUG1, SNRNP35, SNRPF, SOAT2, SOCS2, SP1, SP7, SPATS2, SPIC, SPPL3, SPRING1, SPRYD3, SPRYD4, SRGAP1, SRRM4, SRSF9, SSH1, SSPN, STAB2, STAC3, STAT2, STAT6, STK38L, STX2, SUDS3, SUOX, SVOP, SYCP3, SYT1, SYT10, TAC3, TAFA2, TAMALIN, TAOK3, TARBP2, TBC1D15, TBC1D30, TBK1, TBX3, TBX5, TCHP, TCP11L2, TCTN1, TCTN2, TDG, TESC, TESPA1, TFCP2, THAP2, TIMELESS, TM7SF3, TMBIM4, TMBIM6, TMCC3, TMED2, TMEM106C, TMEM116, TMEM117, TMEM119, TMEM120B, TMEM132B, TMEM132C, TMEM132D, TMEM233, TMEM263, TMPO, TMPRSS12, TMT1A, TMT1B, TMTC1, TMTC2, TMTC3, TNS2, TPCN1, TPH2, TRAFD1, TRHDE, TRIAP1, TROAP, TRPV4, TSFM, TSPAN11, TSPAN19, TSPAN31, TSPAN8, TUBA1A, TUBA1B, TUBA1C, TWF1, TXNRD1, UBC, UBE2N, UBE3B, ULK1, UNC119B, UNG, UQCC6, USP15, USP30, USP44, UTP20, VDR, VEZT, VPS29, VPS33A, VPS37B, VSIG10, WASHC3, WASHC4, WIF1, WNT1, WNT10B, WSB2, WSCD2, XPOT, YAF2, YARS2, YEATS4, ZBTB39, ZC3H10, ZC3H11D, ZCCHC8, ZCRB1, ZDHHC17, ZFC3H1, ZNF10, ZNF140, ZNF26, ZNF268, ZNF385A, ZNF605, ZNF641, ZNF664, ZNF740, ZNF84
Column: NIHMS905030-supplement-Supp_Table_2.xlsx-SCC_Del-12q23_1
Caption: data with GISTIC22 to define recurrently amplified and deleted regions (Extended Data Fig. 4; **Supplementary Table 2**)

Genes (458): AAGAB, ABHD17C, ACSBG1, ACTC1, ADAM10, ADAMTS7, ADAMTSL3, ADPGK, AFG2B, ALDH1A2, ANKDD1A, ANKRD34C, ANKRD63, ANP32A, ANXA2, AP3B2, AP4E1, APBA2, APH1B, AQP9, AQR, ARHGAP11A, ARHGAP11B, ARID3B, ARIH1, ARNT2, ARPP19, ATOSA, ATP10A, ATP8B4, AVEN, B2M, BAHD1, BBS4, BCL2A1, BCL2L10, BLOC1S6, BMF, BNC1, BNIP2, BTBD1, BUB1B, C15orf40, C15orf61, C15orf62, C2CD4A, C2CD4B, CA12, CALML4, CAPN3, CATSPER2, CCDC32, CCDC33, CCDC9B, CCNB2, CCNDBP1, CCPG1, CD276, CDAN1, CDIN1, CELF6, CEMIP, CEP152, CFAP161, CGNL1, CHAC1, CHRFAM7A, CHRM5, CHRNA3, CHRNA5, CHRNA7, CHRNB4, CHST14, CIAO2A, CIB2, CILP, CIMAP1C, CKMT1A, CKMT1B, CLK3, CLN6, CLPX, COMMD4, COPS2, CORO2B, COX5A, COXFA4L3, CPEB1, CPLX3, CRABP1, CSK, CSNK1G1, CSPG4, CTDSPL2, CTSH, CTXN2, CYFIP1, CYP11A1, CYP19A1, CYP1A1, CYP1A2, DAPK2, DENND4A, DIS3L, DISP2, DLL4, DMXL2, DNAAF4, DNAJA4, DNAJC17, DPH6, DPP8, DTWD1, DUOX1, DUOX2, DUOXA1, DUOXA2, DUT, EDC3, EHD4, EID1, EIF2AK4, EIF3J, ELL3, EMC4, EMC7, ENTREP2, EPB42, ETFA, EXD1, FAH, FAM219B, FAM227B, FAM81A, FAN1, FBN1, FBXL22, FBXO22, FEM1B, FGF7, FMN1, FOXB1, FRMD5, FSD2, FSIP1, GABPB1, GABRA5, GABRB3, GABRG3, GALK2, GANC, GATM, GCHFR, GCNT3, GCOM1, GJD2, GLCE, GLDN, GNB5, GOLGA6A, GOLGA6B, GOLGA6C, GOLGA6D, GOLGA6L1, GOLGA6L10, GOLGA6L6, GOLGA6L9, GOLGA8A, GOLGA8B, GOLGA8F, GOLGA8G, GOLM2, GPR176, GRAMD2A, GREM1, GTF2A2, HACD3, HAUS2, HCN4, HDC, HDGFL3, HERC1, HERC2, HEXA, HIGD2B, HMG20A, HOMER2, HYKK, HYPK, ICE2, IDH3A, IGDCC3, IGDCC4, IL16, IMP3, INO80, INSYN1, INTS14, IQCH, IREB2, ISL2, ISLR, ISLR2, ITGA11, ITPKA, IVD, JMJD7, JMJD7-PLA2G4B, KATNBL1, KBTBD13, KIF23, KLF13, KNL1, KNSTRN, LACTB, LARP6, LCMT2, LCTL, LDHAL6B, LEO1, LINGO1, LIPC, LMAN1L, LOXL1, LPCAT4, LRRC49, LRRC57, LTK, LYSMD2, MAGEL2, MAN2C1, MAP1A, MAP2K1, MAP2K5, MAPDA, MAPK6, MAPKBP1, MEGF11, MEIS2, MESD, MEX3B, MFAP1, MGA, MINAR1, MINDY2, MKRN3, MNS1, MORF4L1, MPI, MTFMT, MTHFS, MTMR10, MYEF2, MYO1E, MYO5A, MYO5C, MYO9A, MYZAP, NDN, NDUFAF1, NEDD4, NEIL1, NEO1, NIPA1, NIPA2, NOP10, NOX5, NPAP1, NPTN, NR2E3, NRG4, NSMCE3, NUSAP1, NUTM1, OAZ2, OCA2, OIP5, ONECUT1, OR4M2, OR4N4, OTUD7A, PAK6, PAQR5, PARP16, PARP6, PATL2, PCLAF, PDCD7, PDIA3, PEAK1, PGBD4, PHGR1, PIAS1, PIF1, PIGB, PKM, PLA2G4B, PLA2G4D, PLA2G4E, PLA2G4F, PLCB2, PLEKHO2, PML, POLR2M, POTEB, PPCDC, PPIB, PPIP5K1, PPP1R14D, PRMT2IP, PRTG, PSMA4, PSTPIP1, PTPN9, PYGO1, RAB11A, RAB27A, RAB8B, RAD51, RAMAC, RASGRF1, RASGRP1, RASL12, RBPMS2, RCN2, REC114, RFX7, RHOV, RMDN3, RNF111, RORA, RPAP1, RPL4, RPLP1, RPP25, RPS17, RPS27L, RPUSD2, RSL24D1, RTF1, RYR3, SAXO2, SCAMP2, SCAMP5, SCAPER, SCG3, SCG5, SECISBP2L, SEMA6D, SEMA7A, SENP8, SERF2, SERINC4, SH2D7, SH3GL3, SHC4, SHF, SIN3A, SKIC8, SKOR1, SLC12A1, SLC12A6, SLC24A1, SLC24A5, SLC27A2, SLC28A2, SLC30A4, SLC51B, SLTM, SMAD3, SMAD6, SNAP23, SNAPC5, SNRPN, SNUPN, SNURF, SNX1, SNX22, SNX33, SORD, SPESP1, SPG11, SPG21, SPINT1, SPPL2A, SPRED1, SPTBN5, SQOR, SRP14, ST20-MTHFS, STARD5, STARD9, STOML1, STRA6, STRC, TBC1D21, TBC1D2B, TCF12, TERB2, TEX9, TGM5, TGM7, THAP10, THBS1, THSD4, TIPE3, TIPIN, TJP1, TLE3, TLN2, TLNRD1, TM6SF1, TMC3, TMCO5A, TMED3, TMEM202, TMEM266, TMEM62, TMEM87A, TMOD2, TMOD3, TP53BP1, TPM1, TRIM69, TRIP4, TRPM1, TRPM7, TSLIG3B, TSPAN3, TTBK2, TUBGCP4, TUBGCP5, TYRO3, UACA, UBAP1L, UBE2Q2, UBE3A, UBL7, UBR1, ULK3, UNC13C, USP3, USP50, USP8, VPS13C, VPS18, VPS39, WDR72, WDR76, WHAMM, ZFAND6, ZFYVE19, ZNF106, ZNF280D, ZNF609, ZNF770, ZSCAN29, ZWILCH
Column: NIHMS905030-supplement-Supp_Table_2.xlsx-SCC_Del-15q11_2
Caption: data with GISTIC22 to define recurrently amplified and deleted regions (Extended Data Fig. 4; **Supplementary Table 2**)

Genes (111): ABCC4, ABHD13, ADPRHL1, ANKRD10, ARGLU1, ARHGEF7, ATP11A, ATP4B, BIVM, BIVM-ERCC5, BORA, CARS2, CDC16, CHAMP1, CLDN10, CLN5, CLYBL, COL4A1, COL4A2, COMMD6, CUL4A, DACH1, DAOA, DCT, DCUN1D2, DIS3, DNAJC3, DOCK9, DZIP1, EDNRB, EFNB2, ERCC5, F10, F7, FARP1, FBXL3, FGF14, GAS6, GGACT, GPC5, GPC6, GPR18, GPR180, GPR183, GRK1, GRTP1, HS6ST3, ING1, IPO5, IRS2, ITGBL1, KCTD12, KLF12, KLF5, LAMP1, LIG4, LMO7, LRTM3, MBNL2, MCF2L, METTL21C, MYCBP2, MYO16, MZT1, NALCN, NALF1, NAXD, NDFIP2, OBI1, OXGR1, PCCA, PCID2, PIBF1, POGLUT2, POU4F1, PROZ, RAB20, RAP2A, RASA3, RBM26, RNF113B, SCEL, SLAIN1, SLC10A2, SLC15A1, SLC9D1, SLITRK1, SLITRK5, SLITRK6, SOX1, SOX21, SPACA7, SPRY2, STK24, TBC1D4, TEX29, TEX30, TFDP1, TGDS, TM9SF2, TMEM255B, TMTC4, TNFSF13B, TPP2, TUBGCP3, UBAC2, UCHL3, UGGT2, UPF3A, ZIC2, ZIC5
Column: NIHMS905030-supplement-Supp_Table_2.xlsx-SCC_Del-13q32_2
Caption: data with GISTIC22 to define recurrently amplified and deleted regions (Extended Data Fig. 4; **Supplementary Table 2**)

Genes (477): AADACL3, AADACL4, ACAP3, ACOT7, ACTL8, ACTRT2, ADGRB2, ADPRS, AGMAT, AGO1, AGO3, AGO4, AGRN, AGTRAP, AHDC1, AJAP1, AK2, AKR7A2, AKR7A3, AKR7L, ALDH4A1, ALPL, ANGPTL7, ANKRD65, ARHGEF10L, ARHGEF16, ARHGEF19, ARID1A, ASAP3, ATAD3A, ATAD3B, ATAD3C, ATP13A2, ATP5IF1, AUNIP, AURKAIP1, B3GALT6, BSDC1, C1QA, C1QB, C1QC, C1QTNF12, C1orf159, C1orf174, C1orf216, C1orf94, CA6, CALML6, CAMK2N1, CAMTA1, CAPZB, CASP9, CASZ1, CATSPER4, CCDC27, CCDC28B, CCNL2, CD164L2, CD52, CDA, CDC42, CDK11A, CDK11B, CELA2A, CELA2B, CELA3A, CELA3B, CENPS-CORT, CEP104, CEP85, CFAP107, CFAP74, CHD5, CIROZ, CLCN6, CLCNKA, CLCNKB, CLIC4, CLSPN, CLSTN1, CNKSR1, CNR2, COL16A1, COL8A2, CORT, CPLANE2, CPTP, CROCC, CRYBG2, CSF3R, CSMD2, CTNNBIP1, CTRC, DCDC2B, DDI2, DDOST, DFFA, DFFB, DHDDS, DHRS3, DISP3, DLGAP3, DNAJC11, DNAJC16, DNAJC8, DRAXIN, DVL1, E2F2, ECE1, EFHD2, EIF3I, EIF4G3, ELOA, EMC1, ENO1, EPB41, EPHA2, EPHA8, EPHB2, ERRFI1, ESPN, EVA1B, EXOSC10, EXTL1, EYA3, FAAP20, FABP3, FAM110D, FAM131C, FAM167B, FAM43B, FAM76A, FBLIM1, FBXO2, FBXO42, FBXO44, FBXO6, FCN3, FGR, FHAD1, FNDC10, FNDC5, FUCA1, GABRD, GALE, GJA4, GJB3, GJB4, GJB5, GMEB1, GNB1, GPATCH3, GPN2, GPR153, GPR157, GPR3, GRHL3, H6PD, HCRTR1, HDAC1, HES2, HES3, HES4, HES5, HMGB4, HMGCL, HMGN2, HNRNPCL1, HNRNPR, HP1BP3, HPCA, HSPB7, HSPG2, HTR1D, HTR6, ICMT, ID3, IFFO2, IFI6, IFNLR1, IGSF21, IL22RA1, INTS11, IQCC, ISG15, KAZN, KCNAB2, KDF1, KDM1A, KHDRBS1, KIAA0319L, KIAA2013, KIF17, KIF1B, KLHDC7A, KLHL17, KLHL21, KPNA6, LAPTM5, LCK, LDLRAD2, LDLRAP1, LIN28A, LRRC38, LRRC47, LSM10, LUZP1, LYPLA2, LZIC, MACO1, MAD2L2, MAN1C1, MAP3K6, MAP7D1, MARCKSL1, MASP2, MATN1, MECR, MED18, MEGF6, MFAP2, MFN2, MIB2, MICOS10, MICOS10-NBL1, MIIP, MMEL1, MMP23B, MNMIP1, MORN1, MRPL20, MRPS15, MRTO4, MTFR1L, MTHFR, MTOR, MUL1, MXRA8, MYOM3, NADK, NBL1, NBPF1, NBPF3, NCDN, NCMAP, NECAP2, NHSL3, NIPAL3, NKAIN1, NMNAT1, NOC2L, NOL9, NPHP4, NPPA, NPPB, NR0B2, NUDC, OPRD1, OR4F16, OR4F29, OR4F3, OR4F5, OSCP1, OTUD3, PADI1, PADI2, PADI3, PADI4, PADI6, PAFAH2, PANK4, PAQR7, PARK7, PAX7, PDIK1L, PDPN, PEF1, PER3, PERM1, PEX10, PEX14, PGD, PHACTR4, PHC2, PHF13, PIGV, PIK3CD, PINK1, PITHD1, PLA2G2A, PLA2G2C, PLA2G2D, PLA2G2E, PLA2G2F, PLA2G5, PLCH2, PLEKHG5, PLEKHM2, PLEKHN1, PLOD1, PNRC2, PPP1R8, PRAMEF1, PRAMEF10, PRAMEF11, PRAMEF12, PRAMEF13, PRAMEF14, PRAMEF15, PRAMEF17, PRAMEF18, PRAMEF19, PRAMEF2, PRAMEF20, PRAMEF22, PRAMEF4, PRAMEF5, PRAMEF6, PRAMEF7, PRAMEF8, PRAMEF9, PRDM16, PRDM2, PRKCZ, PRXL2B, PSMB2, PTAFR, PTP4A2, PTPRU, PUM1, PUSL1, RAB42, RAP1GAP, RBBP4, RBP7, RCAN3, RCC1, RCC2, RER1, RERE, RHCE, RHD, RNF186, RNF19B, RNF207, RNF223, RPA2, RPL11, RPL22, RPS6KA1, RSRP1, RUNX3, S100PBP, SAMD11, SCNN1D, SDC3, SDF4, SDHB, SELENON, SERINC2, SESN2, SFN, SFPQ, SH2D5, SH3BGRL3, SKI, SLC25A33, SLC25A34, SLC2A5, SLC2A7, SLC30A2, SLC35E2B, SLC45A1, SLC66A1, SLC9A1, SMIM12, SMPDL3B, SNRNP40, SPATA21, SPEN, SPOCD1, SPSB1, SRARP, SRM, SRRM1, SRSF10, SRSF4, SSU72, STK40, STMN1, STPG1, STX12, SYF2, SYNC, SYTL1, SZRD1, TAF12, TARDBP, TAS1R1, TAS1R2, TAS1R3, TCEA3, TEKT2, TENT5B, TFAP2E, THAP3, THEMIS2, THRAP3, TINAGL1, TMCO4, TMEM200B, TMEM201, TMEM222, TMEM234, TMEM240, TMEM278, TMEM35B, TMEM39B, TMEM50A, TMEM51, TMEM52, TMEM54, TMEM82, TNFRSF14, TNFRSF18, TNFRSF1B, TNFRSF25, TNFRSF4, TNFRSF8, TNFRSF9, TP73, TPRG1L, TRAPPC3, TRIM62, TRIM63, TRNAU1AP, TRNP1, TSLIG1, TSSK3, TTC34, TTLL10, TXLNA, UBE2J2, UBE4B, UBIAD1, UBR4, UBXN10, UBXN11, UQCRHL, USP48, UTS2, VAMP3, VPS13D, VWA1, VWA5B1, WASF2, WDTC1, WNT4, WRAP73, XKR8, YARS1, YTHDF2, ZBTB17, ZBTB40, ZBTB48, ZBTB8A, ZBTB8B, ZCCHC17, ZDHHC18, ZMYM1, ZMYM4, ZMYM6, ZNF362, ZNF436, ZNF593, ZNF683, ZSCAN20
Column: NIHMS905030-supplement-Supp_Table_2.xlsx-SCC_Del-1p36_13
Caption: data with GISTIC22 to define recurrently amplified and deleted regions (Extended Data Fig. 4; **Supplementary Table 2**)

Genes (341): ABCC2, ABLIM1, ABRAXAS2, ACADSB, ACSL5, ACSM6, ACTA2, ACTR1A, ADAM12, ADAM8, ADD3, ADGRA1, ADIRF, ADRA2A, ADRB1, AFAP1L2, ALDH18A1, ANKRD1, ANKRD2, ANKRD22, ARHGAP19, ARL3, ARMH3, ARMS2, AS3MT, ATAD1, ATE1, ATP5MK, ATRNL1, AVPI1, BAG3, BBIP1, BCCIP, BLNK, BLOC1S2, BMPR1A, BNIP3, BORCS7, BTAF1, BTBD16, BTRC, BUB3, C10orf120, C10orf62, C10orf88, C10orf90, C10orf95, CACUL1, CALHM1, CALHM2, CALHM3, CALY, CASP7, CC2D2B, CCDC172, CCDC186, CCNJ, CCSER2, CEP55, CFAP43, CFAP46, CFAP58, CH25H, CHST15, CHUK, CLRN3, CNNM1, CNNM2, COL17A1, COX15, CPEB3, CPN1, CPXM2, CRTAC1, CTBP2, CUEDC2, CUTC, CUZD1, CWF19L1, CYP17A1, CYP26A1, CYP26C1, CYP2C18, CYP2C19, CYP2C8, CYP2C9, CYP2E1, DCLRE1A, DENND10, DHX32, DMBT1, DNMBP, DNTT, DOCK1, DPCD, DPYSL4, DUSP5, DUX4, EBF3, ECHS1, EDRF1, EEF1AKMT2, EIF3A, ELOVL3, EMX2, ENO4, ENTPD1, ENTPD7, ERLIN1, EXOC6, EXOSC1, FAM204A, FAM24A, FAM24B, FAM25A, FAM53B, FANK1, FAS, FBXL15, FBXW4, FFAR4, FGF8, FGFBP3, FGFR2, FHIP2A, FOXI2, FRA10AC1, FRAT1, FRAT2, FRG2B, FUOM, GBF1, GFRA1, GLRX3, GLUD1, GOLGA7B, GOT1, GPAM, GPR26, GRID1, GRK5, GSTO1, GSTO2, HABP2, HECTD2, HELLS, HHEX, HIF1AN, HMX2, HMX3, HOGA1, HPS1, HPS6, HPSE2, HSPA12A, HTR7, HTRA1, IDE, IFIT1, IFIT1B, IFIT2, IFIT3, IFIT5, IKZF5, INA, INPP5A, INPP5F, INSYN2A, ITPRIP, JAKMIP3, KAZALD1, KCNIP2, KCNK18, KIF11, KIF20B, KLLN, KNDC1, LBX1, LCOR, LDB1, LDB3, LGI1, LHPP, LIPA, LIPF, LIPJ, LIPK, LIPM, LIPN, LOXL4, LRRC27, LZTS2, MARVELD1, MCMBP, MGMT, MINPP1, MKI67, MMP21, MMRN2, MMS19, MORN4, MRPL43, MTG1, MXI1, MYOF, NANOS1, NDUFB8, NEURL1, NFKB2, NHLRC2, NKX1-2, NKX2-3, NKX6-2, NOC3L, NOLC1, NPM3, NPS, NRAP, NSMCE4A, NT5C2, NUTM2A, NUTM2D, OAT, OGA, OPALIN, OPN4, PANK1, PAOX, PAPSS2, PAX2, PCGF5, PCGF6, PDCD11, PDCD4, PDE6C, PDLIM1, PDZD7, PDZD8, PGAM1, PI4K2A, PIK3AP1, PITX3, PKD2L1, PLCE1, PLEKHA1, PLEKHS1, PLPP4, PNLIP, PNLIPRP1, PNLIPRP2, PNLIPRP3, POLL, PPP1R3C, PPP2R2D, PPRC1, PRAP1, PRDX3, PRLHR, PSD, PSTK, PTEN, PTPRE, PWWP2B, PYROXD2, R3HCC1L, RAB11FIP2, RBM20, RBP4, RGS10, RNLS, RPP30, RRP12, SCD, SEC23IP, SEC31B, SEMA4G, SFR1, SFRP5, SFXN2, SFXN3, SFXN4, SH3PXD2A, SHLD2, SHOC2, SHTN1, SLC16A12, SLC18A2, SLC25A28, SLC35G1, SLC68A1, SLF2, SLIT1, SLK, SMC3, SMNDC1, SNCG, SORBS1, SORCS1, SORCS3, SPMIP5, SPRN, STAMBPL1, STK32C, STN1, SUFU, SYCE1, TACC2, TAF5, TBC1D12, TCERG1L, TCF7L2, TCTN3, TDRD1, TECTB, TEX36, TIAL1, TLL2, TLX1, TM9SF3, TNKS2, TRIM8, TRUB1, TUBGCP2, UBTD1, UROS, UTF1, VAX1, VENTX, VTI1A, VWA2, WAPL, WBP1L, WDR11, WNT8B, XPNPEP1, ZDHHC16, ZDHHC6, ZFYVE27, ZNF511, ZNF518A, ZRANB1
Column: NIHMS905030-supplement-Supp_Table_2.xlsx-SCC_Del-10q23_31
Caption: data with GISTIC22 to define recurrently amplified and deleted regions (Extended Data Fig. 4; **Supplementary Table 2**)

Genes (14): ADA2, ATP6V1E1, BCL2L13, BID, CCT8L2, CECR2, GAB4, HDHD5, IL17RA, OR11H1, POTEH, SLC25A18, TMEM121B, XKR3
Column: NIHMS905030-supplement-Supp_Table_2.xlsx-SCC_Del-22q11_1
Caption: data with GISTIC22 to define recurrently amplified and deleted regions (Extended Data Fig. 4; **Supplementary Table 2**)

Genes (85): ADORA2B, AKAP10, ALDH3A1, ALDH3A2, ALKBH5, ARHGAP44, ATPAF2, B9D1, CCDC144A, CDRT15, CDRT15L2, CDRT4, CENPV, COPS3, COX10, DHRS7B, DRC3, DRG2, ELAC2, EPN2, EVPLL, FBXW10, FBXW10B, FLCN, FLII, FOXO3B, GID4, GRAP, GRAPL, HS3ST3A1, HS3ST3B1, KCNJ12, KCNJ18, KSR1, LGALS9B, LGALS9C, LLGL1, LRRC75A, MAP2K3, MAPK7, MED9, MFAP4, MIEF2, MPRIP, MYO15A, MYOCD, NATD1, NCOR1, NT5M, PEMT, PIGL, PLD6, PMP22, PRPSAP2, RAI1, RASD1, RNF112, SACK1G, SHMT1, SLC47A1, SLC47A2, SLC5A10, SMCR8, SPECC1, SREBF1, TBC1D26, TBC1D28, TEKT3, TMEM11, TNFRSF13B, TOM1L2, TOP3A, TRIM16, TRPV2, TTC19, TVP23B, TVP23C-CDRT4, UBB, ULK2, USP22, WSB1, ZNF286A, ZNF287, ZNF624, ZSWIM7
Column: NIHMS905030-supplement-Supp_Table_2.xlsx-SCC_Del-17p11_2
Caption: data with GISTIC22 to define recurrently amplified and deleted regions (Extended Data Fig. 4; **Supplementary Table 2**)

Genes (85): ACAT2, ALDH7A1, ALDOC, APOL1, B3GALT4, BSCL2, BST2, C5orf63, CCDC106, CDK20, CDKN2A, CEP15, CGAS, CHFR, CNNM1, CRAT, DCP1B, DEMA1, DNAJA4, DNAJC15, DUOXA1, DYRK1B, FAAH, FAM24B, FCHSD1, G6PC3, GALC, GPNMB, GPR27, HENMT1, HOXB4, HPDL, IVD, LRATD1, LRRC61, LYPLAL1, MANSC1, MGMT, MINDY1, MLF1, MORN4, NHLRC1, NME3, NUDT12, PARP6, PDLIM4, PLEKHG6, POMT1, PRDX2, RAB34, RIBC2, RNLS, RTP4, SDR42E1, SH3TC1, SLC16A5, SLC25A20, SLFN12, SLX4IP, SPART, STING1, STOM, TGFBI, TRPV4, VANGL2, ZDHHC4, ZFP3, ZFP37, ZNF134, ZNF160, ZNF223, ZNF268, ZNF320, ZNF350, ZNF461, ZNF501, ZNF502, ZNF518B, ZNF529, ZNF566, ZNF572, ZNF613, ZNF615, ZNF655, ZNF813
Column: NIHMS905030-supplement-Supp_Table_4.xlsx-Sheet1-Supplemental_Table_4
Caption: ESCC2 was the immunomodulatory molecule BST2 (ref. 35) (P=3 × 10−4, Fisher’s exact test; **Supplementary Table 4**)

Genes (6): C2, C3, C4A, C5, C6, C7
Column: NIHMS905030-supplement-Supp_Table_1.xlsx-Supplementary_Table_1-Unnamed_71
Caption: and histopathologic criteria, to categorize tumours by oesophageal, gastric or indeterminate origins (Fig. 1a, **Supplementary Table 1**)

Paper: PMC5651175 (part 4 of 4)
